Paper: PMC9287303
Gene lists read by software from the paper's tables and supplementary files (Rummagene). Names were converted to human gene symbols, whatever the organism studied; row order is not kept.

Column: 41598_2022_14963_MOESM1_ESM.docx-0-gene
Caption: (v0.36)80. The statistics of number of reads per sample are shown in Supplementary Table **4**  Supplementary Tables
Genes (51): ABCB1, ACTA2, ADGRL4, ANGPT2, ANPEP, APCDD1, CA4, CD93, CDH5, CHST15, COL1A1, COL4A1, COL9A3, CPA6, CPM, CPXM1, CYRIA, DCN, DIO2, EGFL7, EHD2, ENPP2, FBLN2, FLI1, GDF10, GLUD1, GPER1, GYPC, HBA1, HBM, ITGA2, ITPR3, KANK3, MMP2, MOCS2, MSN, PAX2, PDGFRB, PRCP, RASSF9, SDCBP, SHE, SLC28A3, SSPN, TES, THBD, TIE1, TMPRSS9, TRIL, VIM, VWF

Column: 41598_2022_14963_MOESM1_ESM.docx-2-gene
Caption: (v0.36)80. The statistics of number of reads per sample are shown in Supplementary Table **4**  Supplementary Tables
Genes (7): AMBRA1, APOOL, CAPN15, CHD5, DTX3L, SELENON, TOB2

Column: 41598_2022_14963_MOESM1_ESM.docx-3-gene
Caption: (v0.36)80. The statistics of number of reads per sample are shown in Supplementary Table **4**  Supplementary Tables
Genes (46): AHCYL2, ARHGEF11, ASIC4, CADM3, CAPN15, CBX6, CDKN1A, CHD5, CPLX2, CSDC2, DPYSL2, EVI5L, FIBCD1, GDF3, GOT2, IMPA1, KIF1A, MAF1, MLLT6, MTSS1, MTSS2, NACAD, NFIC, NPC1, NPTXR, NTM, PLEKHA6, PPIA, PPP1R7, RBFOX2, RCN2, RNASEK, RPLP1, RPUSD1, SLC25A1, SLC25A11, SMARCD2, SNCB, STK26, TIMP2, TMEM132E, TRIM27, TTC8, USP19, WBP2, ZFP91

Column: 41598_2022_14963_MOESM1_ESM.docx-5-gene
Caption: (v0.36)80. The statistics of number of reads per sample are shown in Supplementary Table **4**  Supplementary Tables
Genes (19): ARL5A, ATP11B, ATP5F1B, CSDC2, EIF3G, GDF3, HSPBP1, LRRC73, MYL6, PPIA, PSMD3, PTPN11, RAB40C, SLC25A11, SLC30A10, SLC4A4, TIMP2, UBE2S, VPS4A
